Paper: PMC2853425
Source: Rummagene, which extracts columns of genes from supplementary tables. Genes are given as human symbols even where the study used another organism, and not in the table's order.

Column: 1471-2350-11-51.nxml--Unnamed_3
Caption: analysis after quality control of the genotype data. Prior to correction for multiple testing, **3**  SNPs associated disease severity at FDR less than 0.02GeneFAIM3IntergenicZNF659NEK11SLC2A9ARHGAP26GMDSROS1HBS1LSLC26A5FOXP2c9orf135HBDHBBP1HBG1HBG2HBE1OR51B4OR51B2OR51I2OR51A10PCAPN1FCHSD2ME3AICDAHMGB1SERPINB11CHAF1ANLRP4MMP24PIN4
Genes (27): FCHSD2, FOXP2, HBE1, CAPN1, AICDA, NLRP4, OR51B4, HBG1, PIN4, CHAF1A, FCMR, SLC2A9, HBS1L, NEK11, ME3, SERPINB11, OR51I2, SLC26A5, ZNF385D, ROS1, HBD, ARHGAP26, HMGB1, GMDS, MMP24, OR51B2, HBG2
